Paper: PMC8638425
Gene lists read by software from the paper's tables and supplementary files (Rummagene). Names were converted to human gene symbols, whatever the organism studied; row order is not kept.

Column: 13046_2021_2185_MOESM2_ESM.docx-0-PHF19
Caption: high vs low PHF19 samples and identified 835 differentially expressed genes (DEG) (Fold change >**2**)  Additional file 2: Supplementary Table 2. Genes that represent PHF19 transcriptional signature in multiple myeloma
Genes (45): ASPM, AURKB, BIRC5, BUB1B, CDC20, CDK1, CDT1, CENPF, CEP55, DEK, DEPDC1, DLGAP5, DSCC1, DTL, E2F1, E2F2, E2F7, E2F8, GINS2, HJURP, IQGAP3, KIF18B, KIF20A, KIF4A, KIFC1, LY6E, MKI67, MYBPC2, NEK2, NUF2, PBK, PLD4, RMI2, RRM2, SHCBP1, STMN1, TK1, TMSB15A, TOP2A, TPX2, TROAP, TYMS, UBE2C, WEE1, ZWINT

Column: 13046_2021_2185_MOESM2_ESM.docx-0-KIF2C
Genes (46): ANLN, APOBEC3B, ATAD2, BUB1, CCNA2, CCNB2, CDC45, CDCA2, CDCA5, CDCA7, CDCA8, CENPA, CFH, CIT, CKAP2L, ESPL1, EXO1, FLNA, FOXM1, GAS1, GTSE1, HSD11B1, IER5L, KIF11, KIF14, KIF23, LEFTY2, MCM10, MCM2, MCM4, MELK, NCAPH, NDC80, NEIL3, NUSAP1, PAQR4, PKMYT1, PLK1, PLK4, RAD54L, SKA1, TICRR, TTK, UBE2T, UHRF1, USP13

Column: 13046_2021_2185_MOESM2_ESM.docx-0-WDHD1
Genes (45): ADAM23, ASB2, AURKA, CBX2, CCNB1, CDKN3, CENPE, CENPI, CENPM, CLSPN, DMC1, FAM111B, FAM131C, FOXO6, FRMPD3, FZD8, GGH, GINS1, HELLS, HMGB3, HROB, IL24, KCNK13, KIF15, MND1, MYLK2, NCAPG, ORC1, POLE2, PRR11, RAB37, RECQL4, RUMY2, SACK1D, SKA3, SPAG5, SPC24, SPC25, STK39, TCF19, TEDC2, TLR7, TRIP13, WDR62, ZNF367

Column: 13046_2021_2185_MOESM2_ESM.docx-0-EZH2
Genes (47): ARHGAP11A, ASF1B, BRIP1, CALHM3, CBLN2, CCDC15, CDC25A, CDC25C, CDC6, CDC7, CENPK, CENPU, CENPW, CKS1B, CPNE4, DIAPH3, DNMT3B, EME1, ESCO2, FANCI, GINS4, GRB14, IGFBP7, KIF18A, LAIR1, LPGAT1, MAD2L1, MYBL2, NCAPG2, OIP5, PIMREG, POC1A, POLQ, PTTG1, RACGAP1, RAD51, RAD51AP1, RHBDL3, RRM2, RUMY1, SGO1, SGO2, STEAP1, SYT1, TACC3, TMC6, TRAIP

Column: 13046_2021_2185_MOESM2_ESM.docx-0-CH507-145C22_1
Genes (44): ACOT7, ATAD5, AUNIP, BMAL2, BRI3BP, C21orf58, CCDC150, CCDC34, CCNF, CDCA4, CENPH, CHAF1A, CHAF1B, CHTF18, DCK, DDX60, DPYSL2, DRP2, DYNC2I2, FANCA, FIRRM, HASPIN, HBD, HMMR, IGFBP6, KCNN2, KIF20B, KIF22, KIF24, KIFC3, LMNB1, MCM3, MCM6, MSH2, NRGN, NSD2, PCLAF, PCNA, RAB15, RIBC2, SLC44A2, STIL, TMEM158, WDR76

Column: 13046_2021_2185_MOESM2_ESM.docx-0-SUSD1
Genes (43): AMIGO2, ARHGAP11B, BIN1, BIRC3, BRCA1, CCNE1, CCRL2, CHEK1, CLU, DEPDC1B, ECHDC2, EFHC2, ENPP5, GINS3, GPR176, GRIK4, H2AC6, IGSF11, IRX5, KNL1, LAMB3, LRRN2, LY86, MCIDAS, MCM5, MYOF, P3H3, PARPBP, PECAM1, PNPLA7, PRC1, PRKN, PSMC3IP, RFLNB, SCUBE1, TENM4, TIMELESS, TMEM156, TMEM184A, TMEM63C, XRCC2, ZDHHC11B, ZNF69

Column: 13046_2021_2185_MOESM3_ESM.docx-0-ASF1B
Caption: analysis were also found to be DE between Phf19-WT and Phf19-KO mouse HSCs. Interestingly, 4**3**  Additional file 3: Supplementary Table 3. Genes potentially regulated by PHF19 in hematopoietic stem cells and in MM cells
Genes (11): ASPM, AUNIP, AURKB, BIN1, BIRC5, BRIP1, CCNA2, CCNB1, CDC25C, CDK1, SGO1

Column: 13046_2021_2185_MOESM3_ESM.docx-0-CENPA
Genes (11): CENPE, CENPW, CKAP2L, CKS1B, CLSPN, DLGAP5, E2F8, ESCO2, GINS1, KIF14, RUMY1

Column: 13046_2021_2185_MOESM3_ESM.docx-0-KIF20B
Genes (11): LMNB1, MAD2L1, MKI67, MND1, MYBL2, NUF2, ORC1, PARPBP, POLE2, PSMC3IP, RRM2

Column: 13046_2021_2185_MOESM3_ESM.docx-0-SHCBP1
Genes (6): SKA1, SPC24, STIL, TYMS, UBE2C, WDR76
